Paper: PMC8793072
Source: Rummagene, which extracts columns of genes from supplementary tables. Genes are given as human symbols even where the study used another organism, and not in the table's order.

Column: fcell-09-777450.nxml--ENSEMBL_gene_ID
Caption: expression of the genes was determined as 2−∆Ct. The primer sequences are listed in **Table 1**  primers usedENSG00000165704ENSG00000160255ENSG00000124813ENSG00000108821ENSG00000231061ENSG00000141655ENSG00000164935ENSG00000102575ENSG00000170458ENSG00000143387ENSG00000131196ENSG00000229899ENSG00000267084
Genes (10): ITGB2 TNFRSF11A CTSK DCSTAMP HPRT1 ACP5 COL1A1 NFATC1 RUNX2 CD14
